Gene lists read by software from the paper's tables and supplementary files (Rummagene). Names were converted to human gene symbols, whatever the organism studied; row order is not kept.

Genes (15): AFF1, ARHGAP24, BMP2, CDS1, COL11A1, CXCL8, FRMD3, HSD17B13, KLF4, LCORL, MICAL3, NEFL, NKX6-1, NOP14, SEC31A
Column: AGE-56-0-s001.xlsx-Table_S4-Unnamed_8

Genes (27): ANGPT1, ANKS1B, ASB15, ASCC3, CCDC148, CDH10, CNTN5, EFR3A, ELAPOR2, GGACT, GNAI1, GPC5, GRIK2, HELLS, HTR1A, KIAA0825, KIF2B, LRFN5, MANEA, METTL15, MMP16, PABPC4L, SCN7A, SIM1, TBC1D5, TMEM229A, TOX
Column: AGE-56-0-s001.xlsx-Table_S8-Unnamed_8

Genes (32): ACTRT3, ARHGAP18, ARHGEF17, ASPNAT, ATE1, CDH23, CFAP70, CLRN2, DCAF16, ECD, GRM6, HK1, KCNIP4, KIAA0232, KICS2, LCORL, LETM1, LHFPL5, LRRC34, MAN2B2, MARCHF7, NICOL1, PHC3, PI15, POLN, SLC49A3, SMLR1, SRPK1, UVSSA, VSIR, WFS1, ZFYVE28
Column: AGE-56-0-s001.xlsx-Table_S9-Unnamed_3

Genes (25): CCDC148, COL6A5, CYLC2, EFCAB3, GGACT, KIAA0825, KIF18A, NEUROD6, NHLRC3, NHSL1, PABPC4L, PCCA, PCSK5, PERP, PHC3, PRKCI, PRUNE2, RAD51AP2, RAPGEF3, RFK, RNF180, TBC1D5, TTC21B, WASL, ZNF311
Column: AGE-56-0-s001.xlsx-Table_S10-Unnamed_2

Paper: PMC12224565
